Paper: PMC10671420
Gene lists read by software from the paper's tables and supplementary files (Rummagene). Names were converted to human gene symbols, whatever the organism studied; row order is not kept.

Column: genes-14-01998.nxml--Genes_in_the_22q13_Region
Caption: the 22q13 region associated with ASD are TCF20, EP300, RBX1, C22orf32, XPNPEP3, and SHANK3 (**Table 1**)  Selection of candidate genes in the 22q13 region. The candidate genes were selected based on the degree of connectivity and module eigengene scores > 0.7. The degree of connectivity was calculated using the cytohubba software of Cytoscape. Genes are listed based on the association to the neurological phenotypes. The haploinsufficiency score for each gene is also provided (NA—not available)EP300TCF20RBX1C22orf32 (SMDT1)XPNPEP3PMM1LMF2SCO2C22orf40 (CDPF1)CHKBSREBF2BRD1RANGAP1PPP6R2SBF1SHANK3NUP50TUBGCP6ST13ARSACPT1B
Genes (19): ARSA, BRD1, CHKB, CPT1B, EP300, LMF2, NUP50, PMM1, PPP6R2, RANGAP1, RBX1, SBF1, SCO2, SHANK3, SREBF2, ST13, TCF20, TUBGCP6, XPNPEP3
